Paper: PMC4684507
Gene lists read by software from the paper's tables and supplementary files (Rummagene). Names were converted to human gene symbols, whatever the organism studied; row order is not kept.

Column: mmc2.xlsx-XOrfeomve_v1_0_disease_clones-Unnamed_8
Caption: Supplementary material
Genes (2478): MNAT1, PTGS2, APAF1, HNRNPA0, TNNI2, RAB6B, LIMA1, RPL29, CDK6, SKP1, CER1, PRKAB2, ALDH6A1, HOXA2, HMOX1, ACSL1, FGF12, NFYB, VAMP1, HOXA1, NDUFS2, THRAP3, AKR1A1, HOXA13, MEF2C, PLP1, CCDC50, MMP9, PHKG2, YWHAG, RPL22, COX10, DCAF17, VPS4B, PARP2, ITGA2B, TUBB2B, GRB2, TFDP1, ST3GAL2, SLC3A1, FARSB, GNAT2, FST, PSEN2, PPP1CA, PRPH, TUBA1A, SKP2, OXCT1, RAB1A, APBA2, CFAP20, UBE2E3, KRAS, BIN1, CSNK1D, HSP90AB1, VASP, SORD, OSTF1, CAMK1, PDHA1, SLC19A3, ORC4, SNRPE, NUDT21, MYL6, RPL10, CETP, CRYBA4, HNRNPH3, REV1, EIF2B1, PGM3, PRPF3, DHX58, GAP43, BRMS1, RRAS2, GSTM1, PPP3CA, PSMC3IP, IKBKB, PRPF40A, PARVG, FLOT1, RBM23, SOCS6, DCAF13, ATF4, SP1, CLP1, FGFR4, NUP205, FBXO7, CLDN19, FAIM, OLFM3, DHX8, THNSL2, HYI, POLR3G, ME2, NECTIN2, NEK2, TSC22D1, FBLN1, HADHB, PFN1, HCFC1, IDO1, SFRP5, UTP6, SUV39H1, ZDHHC15, MAP2K6, PPM1A, MTM1, PDGFRL, ECEL1, BPGM, HBZ, RPL19, UBB, CHMP1A, PTMA, AP1S2, PELI2, HERC6, TXLNA, RPL39, PBX1, ODC1, SRD5A3, HNRNPU, AP4S1, DMGDH, RPL11, CTNNA2, AQP3, CBX5, RPL24, CBFB, CHCHD4, OTOG, RPL37A, TCF4, ASCC2, DMAP1, PTGER2, RBBP5, POLR2G, PNRC2, SHMT1, APOA1, GUCA1A, FBXO45, AGTRAP, VTA1, APH1A, IDH2, HES1, ATP5MG, MAMLD1, FAH, FGFR3, PEX11B, IRF5, PCCA, FLOT2, PLPP1, KPNA2, SOCS2, NMI, ACAP1, SAG, DPYD, TDP1, LTC4S, VAMP7, MDM2, NUP85, CHN1, QDPR, SOX17, PABPN1, DUSP6, MED31, BAK1, NET1, UQCRB, TIMM10, ILK, NDUFS7, SIAH1, TRIOBP, TARBP2, CDK7, GATM, MINDY4, BBS5, TMT1A, COPS2, RPL12, ALDH18A1, GCAT, TSKU, PPP5C, BANF1, SALL2, PAPSS1, MIEF1, LOX, RPL10A, SDCBP, FKTN, F11R, TDO2, ACADS, CYC1, HPGD, ECI1, SMAD1, LCP2, PNPO, LZTR1, POP7, NUP43, EIF4H, ANKRD11, CMPK1, NONO, PLK1, HHIP, FKBP4, PRCC, AKAP10, PDE1B, GRHPR, GCDH, BCO2, IRS2, UBE3D, USP1, RAB5A, SHC1, NECAP1, SRSF3, TBX2, BCL2L11, GPAT4, MDH1, GTF2E2, BLOC1S6, PPARG, NDUFA13, NUDT9, TCF21, CDC25A, ENO3, S100A10, CXCL8, SMOX, ADSL, PRMT5, PITRM1, FOLR1, COX5B, SGCE, GNPTG, EIF3A, VIPAS39, AGPAT4, MTMR9, CXCL12, BCR, YIPF1, BPNT1, SLC7A7, ACP6, RPS23, KITLG, NAGA, ACADL, FSCN1, CS, LIMS1, AHCYL1, CDH3, RCBTB1, BAG3, RFC3, F7, RPL27, AAAS, MYL1, POLR2D, ORC5, ATP5MC1, PDE6H, STX16, FYN, FOXI1, VEGFD, STX6, RPS20, HOXC6, RNMT, NIPAL4, TRAF6, NTAN1, LDHA, EPHB4, MFAP1, GSK3B, ZP2, NT5C2, THBS1, TBP, NMT1, MANF, HPS3, EPM2A, VPS36, MCMBP, TNFAIP3, UROD, GNG13, CTRC, ZDHHC4, POLD2, NFYC, RPA2, APP, IGSF21, PPA2, UBE2D1, CHEK1, BMP7, SFTPB, PPP1R13B, SULT1A1, PHOX2A, TYMS, PDE3B, HIF1A, NDUFA9, SOX3, SH3GL2, SCNN1B, CGA, RLIM, TFAP2C, TP53INP1, PRDX1, CENPS, ENO1, HMGCL, UBE2A, UQCRC2, RPL23, KANSL3, TGFBI, ALPL, TMPO, CPN1, ATP6AP2, NRP1, EIF3I, ZFYVE27, TRAF4, SH3RF1, ACAD9, PRSS3, TADA3, MBP, UBE2L3, CYFIP2, RIPK1, ECH1, CYP2F1, UBE2D3, CNTFR, RPL26, PEMT, PYGL, MMP14, SMAD6, CSNK2A1, ACAA2, BHMT, CRADD, NUFIP1, NTRK2, PDHB, POMGNT1, GAL3ST4, GNB3, SLC30A8, CDK20, PIP4K2C, ACYP1, PICK1, HSD11B2, VPS37B, RPS16, NIPSNAP3A, CYP19A1, ARG1, MTF1, ADRB2, PDLIM7, PSMA1, UBA1, B9D2, ST14, RDH5, CYP4F22, HAAO, EIF3K, RPL28, ALDOB, ITGB1, TALDO1, FRZB, TENT5A, PGM1, NUDT12, NGFR, UCP3, EDN1, PPIA, PLS3, ATP2B4, CALR, WDR45, ACP1, CDC6, SUCLA2, HDAC1, EEF1A1, DSCC1, DAPK3, FKBP1B, PAK5, TGFB1, TIMM13, ATP5IF1, EIF2B2, GTF2A2, DNAJB4, SUCLG2, ILDR1, INPP5A, NAA20, DDB1, MGLL, DNALI1, GNAO1, GNPDA1, DEF6, POLE2, MPDU1, TRAIP, CYP4B1, PEA15, CBR3, GNAI1, SNAP29, MGST1, DNAJA2, VDAC2, ISL1, HPCAL1, RBP4, FARP2, LSAMP, BNIPL, DNAAF4, SNX9, GUK1, SMARCE1, MPST, ACVR1, BLVRB, AMMECR1L, P4HB, UTP18, HDLBP, NAP1L1, CHRNA5, SYP, PRPF6, CHMP3, PAXIP1, STXBP1, SNAPC2, EXO1, PARVB, PRDX6, BTRC, HACD1, RBBP8, OLFM2, GK, MARS1, ABAT, AP2M1, PRPF19, BSCL2, HMMR, THBS3, PRKCD, TPM2, PLAT, BRAP, ZC3H7A, ZC3HC1, GSTO1, MSN, COPS5, ARHGAP12, AP1M1, NUDC, BCL9, RAD21, UCHL1, IRF1, SNAI2, MCPH1, SAP18, PDPK1, THAP1, PAK1, GSN, POLDIP3, USP7, GTF2A1, DPM2, PCBD1, SHBG, AP1S1, PEPD, GATA3, PNPLA3, ENDOG, RENBP, EPC2, IRF3, RPL21, TOM1L1, LENG8, NOP9, CDK9, RAB35, SEC63, COQ8A, COMMD1, CAPN1, PMS1, MAPK8, ATP5F1D, DCTD, APLP2, DGUOK, PIN1, SMAD7, RBM26, UBE2K, ACTL6A, SC5D, E2F3, F2RL1, TUBA8, COX4I2, NNMT, OTUB1, STX5, LIAS, GALK1, GPX1, STAM2, BCAR1, SCP2, NHERF2, PORCN, RPL3, PURA, TFCP2, PEX1, ANP32A, CRYBB3, TIAM1, RPS7, KCNAB2, TRIM2, CYP2C8, IDH3B, CYP4V2, ANXA1, RAB43, SERPINA1, NPY, ELMOD2, ARL3, NCK1, CTNNBIP1, CMSS1, ATP6V0D1, NME1-NME2, SIL1, RPL8, TOP2A, MYOZ1, CRYGS, PEX12, ALG10, GAB1, MEAF6, REC8, EEF1E1, POLR1C, GLRX5, CLTB, STAMBP, IGBP1, POLR2C, ISYNA1, ALG1, EIF3G, ACTR10, A4GNT, ANP32E, GGH, POFUT1, CRYGD, TOMM70, WFS1, TRIB1, HEXD, CRYBA1, NFIX, DUS3L, CIB2, CCND2, GPHN, AK1, SLC20A2, ZNF750, MCAT, MTX1, VPS37A, POLR2B, USF1, FSTL1, MOB1B, STK24, MMAB, HSPA8, SIX3, GH1, CDC45, BRD4, ELL2, CHRD, ADIPOR2, SEC62, XRCC3, NDUFB3, BLMH, PTGDS, DPYS, NHS, FEN1, LMNB2, PYGM, HSPD1, ARVCF, AQP1, WDR3, SNCB, CRX, RAB33B, RAD52, TRAF2, PDHX, EIF3E, GSR, PES1, ACOT9, AASDHPPT, DYM, INPP5D, TRIM3, SDS, SLC49A4, CLDN14, PSMC2, EPS8, SMAD9, SGPP2, LSP1, GPR83, TMEM259, MMADHC, POLR2L, PHB1, TCERG1, GP9, CCNQ, EHD1, EPHA2, DMTN, LCT, RAD51AP1, SEM1, CAPNS1, EPB41, SCAMP3, YWHAZ, ALG5, B3GALNT2, RAB3GAP1, MCM10, PCNX4, UBA2, IPMK, PYCR1, KALRN, NDUFA10, SULT1C4, RDH13, AKAP13, CAPZA2, DTX2, COL9A2, MCOLN1, B4GALT3, TUBG1, EFTUD2, HBG2, ACAA1, UTP15, MED18, GSDME, VIM, ELOVL5, WNT5B, CSNK1A1, PCK2, EXTL2, ATP5PB, TYRP1, YBX1, RPS15A, MED10, ATRAID, SLC16A12, RAX, TOMM20, CDK17, PRKCH, RGS9BP, RBM8A, RFC2, CDK1, SCFD1, SIGMAR1, CNDP1, AGTR1, KLHL7, RIPK4, CXADR, SPIRE1, GLUD1, CEBPG, CBX2, AP2A2, BSG, AP2S1, APEX2, PLCD4, MAP2K1, DNASE1L3, CAP1, RRM2, TRAPPC9, NDUFV1, AMD1, BMP4, GNAI2, CHM, CDK19, SNRPB, NFE2L2, MARK3, GPI, POLR3D, SNRPB2, KPNA6, CTBP2, VRK1, ADK, MRM2, CUL3, H1-0, RECQL, FRS3, MAP2, F2, TPI1, VLDLR, IMPDH2, FHL1, CSNK2A2, FGFR1, ARL6, BCL11A, HSPA9, SGMS1, PGK1, P4HA2, ATP2A3, MED8, PC, RPH3A, ADAM10, SF3B5, WNT8A, DNAJC25, NFE2L1, DBP, PPP6C, PRSS1, ZEB1, ETFA, JUP, P2RX4, VPS13A, NUP88, EMP2, SRSF7, LSR, ACO2, PTPN12, TINF2, OTX1, GMNN, NRP2, PSME3, FAAH, CRYBB1, DDX39A, THOC5, RCOR2, ANXA2, TXNL4A, COPS6, PRDX4, TMBIM6, RHOA, ZMYM2, RAB23, PAFAH1B3, DET1, PDLIM1, PRMT6, TNPO2, HSD11B1, ACTR6, TMLHE, GNB1, PIAS1, PLPP3, PLA2G2E, TMEM39B, CHMP7, RBBP4, PRL, CBLB, HAL, MED30, LPAR4, SULT1B1, PTN, TOP3A, TOP1, LRAT, UGGT1, CKM, ANAPC10, KLF11, NTM, ACP3, SDC2, BECN1, APEX1, LUC7L3, NCBP1, CIDEC, PAX3, ARIH2, TJP3, PSAP, IQCB1, ASS1, VPS29, SPRY2, SOCS3, SUOX, ALDH3A2, CCNB1, RP9, RNF31, PRKAB1, EIF3C, UBL5, ARSA, ARG2, SUGCT, HSD17B4, SLC35E1, MAPK1, UCP2, CAMK2G, AGMAT, COXFA4, ZFP36, SYT14, RPSA, FLAD1, EAF1, IYD, CLPP, PPCDC, SLC2A3, PRNP, CDC5L, MCM2, TAF6, SNX3, ACTN4, SULT1C2, PCNA, EIF3J, HSPB6, TWIST1, PRMT7, RPS19, SPRED1, SNX17, SNU13, STIL, MGAT2, TMPRSS15, ATXN2, CCS, ARHGDIA, CHST6, COX6A1, ATP2A1, AURKB, UROC1, CAV2, KCNK9, TGFA, ACP5, NUP35, PKM, MAP3K3, TLE4, HOXA9, XPO1, LAMB2, MYO1A, CEP290, POLR2I, PDE4A, CRYBA2, NSDHL, RPS27, MYBBP1A, GAMT, ADH5, PARD3, SNAI1, GABPB1, TKTL2, MAP3K7, ARRB1, AOC3, RARG, DTYMK, DGKE, SHMT2, TAF12, PRMT3, RAD54B, NUP58, NDUFS3, AGL, PAX6, SAR1B, DPM1, RGR, FZD10, SDHA, NR2F2, RPL30, POMC, LOXL1, CZIB, MLF1, PIP5K1C, COQ5, SEPTIN2, MAGOH, SRPK2, HBG1, YWHAH, NOLC1, SLC11A1, RPS6, CLDN1, EIF2S2, PRKAG1, UROS, HGS, GSC, FXR1, BLOC1S1, NFKBIE, ALOX12B, INPP1, DNAJB2, AKR1B1, GOT2, DEDD, HSD17B12, EFNB2, NAAA, TRDMT1, PIK3R1, ACR, GTF3A, SRSF6, SMURF1, SFRP1, EIF2S3, PSEN1, GALNT6, LDHB, SMARCD3, METTL13, NME5, SEC23B, KRR1, RPL36, GNS, CNTN4, RBMX, SPG21, GTF2F2, AKR1C2, MINK1, MIB1, GPSM2, ALAS2, GNPNAT1, GNA15, PHC1, TBXA2R, TAF1B, GAPDH, CCNC, MCM6, EXTL3, FAF1, CEBPZ, HOXD13, AKR1D1, TBXAS1, SH3YL1, DHODH, CDK8, ALDOA, ACTN1, PUM3, DLX3, TRAPPC1, BICD2, ATP5F1C, RPL23A, SHANK2, ENTPD4, SSX2IP, SF3A1, TIMP3, PDE9A, NUCB2, ETFDH, PRKCSH, LIM2, RAB18, SERPINC1, LMO4, GPAA1, GRWD1, TRAF7, HPS4, CSF2RB, SENP3, CORO1C, EEF2, FLT1, PDCD10, FOXC1, ATP1A3, ORC1, TMOD3, GNL3, C1GALT1C1, HMGCS1, CD9, CD82, ICAM5, PEX19, PRMT1, COL2A1, ABI1, MAPKAPK3, DERL1, PCMT1, PIP5K1B, DNAJC19, RPL38, MCM3, CDC42, RPL15, NUP50, TCEA1, RPP30, MTHFD1, PRKAR2B, ATIC, PAFAH1B1, ECE1, LTA4H, HOXC8, NDUFAF4, RTN1, TKT, HINT1, SMAD2, TRIP13, HMGA2, PPP1R3C, CASP3, SLC25A22, RAP1A, GEMIN2, ATP1B1, PMM2, PALM, MED9, PMM1, RPN1, CAPRIN1, SCLY, CCNO, UGDH, TFAP2B, NDUFS1, RPS3A, PAPSS2, FZD2, NYX, SOCS1, ALDH2, G3BP2, EPAS1, RPL5, ABI2, PPP2R1B, VPS28, RHO, PGAP1, HNRNPK, MGAT4A, FTCD, POLR3E, CCR2, HSPA5, ABL2, ELOC, RPE65, CYP2C18, NIF3L1, GPD2, PEX16, NDEL1, DLAT, HSPH1, GNG4, TWNK, VAV2, ADA2, RPL35A, SLC25A12, DDX1, FOXD3, FZD7, NIPA1, GNB4, TAFAZZIN, CYP39A1, RPL13A, STK25, PPP1R3B, KLF6, WDR77, LYPLA1, LIPA, FERMT1, UCK1, TIPRL, AGPS, SNRNP70, PSAT1, MIOX, RAP1GDS1, FKBP1A, LAMTOR3, VPS72, TGM2, CEBPB, ATP5PF, TUBB4B, BMP1, FGF13, UBC, GOLPH3L, OLA1, ITPA, LIN7C, SLC25A20, ALDH9A1, NPHP3, UBXN1, MTBP, DTNBP1, SULT1E1, MYF6, INO80D, P2RY12, RPS29, SRC, MTA2, COG6, KIF22, GTF2F1, ACOX1, GLMN, DBN1, NAA10, DDX54, NSUN4, RCC2, LZTFL1, LMO2, ASPN, YES1, FUT6, UNC119B, GMPPB, TBC1D20, CAPN3, ARHGEF2, EIF3B, HYCC1, ARHGAP1, DARS1, TNFSF11, SLC13A5, SPCS2, GNG7, ACVR2A, LRRN1, CKAP4, ALYREF, ALDH1L1, BRF2, MYOD1, ANXA6, COASY, SNCA, SNUPN, RUVBL2, TAF10, PIGO, SAE1, PSMD13, ARPC2, DNAJB11, RPS24, CYP2J2, DVL2, RPL32, MED21, TNPO3, UTP11, EGR1, RPL31, C1QBP, GBE1, SQSTM1, TUBA4A, GPS1, NGDN, SELENOT, EPHX2, BET1, TSEN54, CAB39, GALK2, CASP6, PBK, ACOX2, MRPL44, SF3B1, YWHAQ, LCK, HEMK2, LRRC51, CBR1, HADH, RPL3L, PLSCR1, CPT2, TNNI3, ATP5PD, SLC16A6, APTX, CALU, HEY1, TIA1, SLC1A3, PDE4B, INHBB, ATP5F1B, PSMD3, ENKUR, PSMC4, PARP1, SF3B4, CCAR1, UPF1, EDC3, SUPT5H, ADSS1, ADIPOQ, CCDC6, SSBP1, SEH1L, DOK1, SERPINI1, PIP4K2A, CHFR, MAOA, PARK7, TAB3, EIF3H, NTHL1, PTPN4, TSPAN7, EHD4, NELFA, APPL1, STMN1, MEOX2, COL9A1, POLD1, APLP1, ABCD3, CHMP2B, RCL1, EIF4ENIF1, OTUB2, B4GALT7, XRCC5, WBP2, TPMT, TEF, DEGS2, ANKH, COMT, H2AZ1, UBQLN1, DDX27, SNRPA, SOX9, RXYLT1, BMF, GABRA2, SART1, DNAJA1, FIGLA, BYSL, PLIN3, TNNT1, ZBTB17, RGS2, HDAC2, NPLOC4, DHRSX, CDKN2D, VPS45, BLOC1S2, CANX, CMTM3, ETFB, SYTL1, KCTD15, ALDH1A1, ARHGAP35, TPP1, MAPRE1, WNT4, UBOX5, CBX1, NDUFAF2, SLC17A8, MPP1, E2F6, ERG28, HAGH, RERE, MOB4, CCNT2, PPP3CB, SCN2B, SNIP1, C1D, RPLP1, SYN2, SPINT2, SEPTIN12, ZBTB18, PELO, GTF2H1, VAPB, JAG1, COX6B1, SDF2, PUS1, ALAD, PIGQ, HCCS, CTH, PSMC3, CTPS1, TAF4, PSMA7, NMRK2, GORASP2, AGXT, GDF1, DYNLL1, SKI, MED20, TRIM24, RAB3A, PAICS, AKTIP, ACSS2, PTPN1, CPE, CSTF1, NGLY1, EDNRA, PCCB, TESC, RPL9, PDE6G, ZFAND6, GNA11, XYLT1, CAPN5, HIF1AN, MED27, BIRC5, SFXN1, COA7, PGD, PTAFR, HK2, ACTG1, NEK8, IDUA, POLR3K, USH1C, EPB41L3, GZMA, SLC25A4, NOP58, SYK, MYCN, SLC39A7, MFN1, NFKB1, NOL10, PTCH2, FGG, ZFP36L1, PRKD1, U2AF2, GLO1, SLC35A2, SRSF4, SRP9, ANPEP, PQBP1, RPS6KB1, SERPINH1, MMP2, DOLK, SMARCD1, ID2, SLC8A3, TCF3, RIBC2, RASGRP1, HSP90B1, MAT2B, PAPOLA, MRAS, PRDX2, PI4KB, SLC17A5, SAP30, PPM1K, NADK, MDM4, GGT1, ARHGAP26, SSBP2, ACTR8, VPS11, INF2, CAT, TAF13, ALG2, FZD6, TNNT3, OTC, PPP1CC, TSPAN3, CDC40, ABHD14B, POLD3, SERPINE1, SLC25A38, NSFL1C, SYTL4, RELA, P3H4, CHCHD3, PPOX, SEPTIN5, SHCBP1, SNRPD1, RBBP7, JARID2, FABP3, SNRPA1, TFAP2A, TGIF1, NOL6, KAT7, CRYGC, APOB, IGF2, DDX5, TNPO1, ALDOC, DNAJC8, SPOP, MGAT4B, STOM, PIGF, SRP72, RAPGEF1, TNIP1, ACY3, TBL3, EDAR, RPL7, CUL2, ELF1, DHX9, MOCS1, MCM5, PLCG1, HNRNPA2B1, RGS18, MAPRE3, PPP4R3A, PLK4, GJA3, NOP14, SLC2A4, SOX18, SLC52A1, CRKL, GYS2, B4GALNT1, NT5E, ATP6V0B, TF, MAN1B1, TCF7, GNAI3, PLIN2, ADH1B, CCNG1, RPS11, CIDEA, MCM7, SIAE, SNAPC5, PLA2G12A, TRA2A, GIPC1, VANGL1, RPS12, FECH, RARS2, DAB2, HGD, PRKACB, SOAT2, PFKFB1, SMARCC2, MFSD8, CEP41, NAE1, RAC1, CXCR1, TBC1D10A, MAPK14, ATXN3, FBXO31, WASF1, GNL2, ERCC1, RSPH1, TECR, GALE, HMOX2, DHCR24, CUL4B, ACY1, PALS1, CFL1, BATF, LDB1, GJA1, GEMIN6, EIF2B3, CLNS1A, GJB3, TBXT, LARGE1, TRIM28, MEF2A, KRT13, MAT2A, PDGFB, PEBP1, GNG12, STAM, GPX4, WDR1, PHF6, B3GALT2, SND1, VAV1, BCAR3, HNRNPH1, PHPT1, RLBP1, JAK1, PAXBP1, MLF2, OPA3, MNX1, EWSR1, GALNT11, ITGB5, SHKBP1, PLEKHF2, ITPKC, SLC35A3, NNT, KLHL41, HSPE1, MAPKAPK2, SRI, PLPP2, ARPC3, NUDT5, CYP17A1, GPAM, CENPA, SAC3D1, FKBP8, STT3A, FGF1, ELP4, CERS2, LRRFIP2, RSPH3, RPS8, RBKS, MND1, CARTPT, RPL27A, CBS, DERA, SLC34A2, TAF7, FBP1, KPNA4, NELFB, SPCS3, KDM6A, PGR, L1CAM, TBX21, CLCN7, ARNT, AIMP1, PCK1, RPS2, ARL6IP1, NDUFS4, RASL11B, ORC6, CLCNKB, CRIPT, SERPINB6, HAGHL, DRC4, NEXN, RPN2, GNAT1, F3, ALPI, YWHAE, KCNC3, RPS15, UBE2S, UQCRQ, IFITM3, RRN3, GCNT2, DLX5, ATP6V1A, TRIM29, SET, RAD51, CCNH, SLC25A3, LOXL2, YWHAB, SMURF2, POLR2E, LMNB1, MAK, LIPH, DYRK1A, EXOC7, TMEM184C, FURIN, PPARA, MAB21L2, RPL6, YAP1, ATF1, SMPX, NME6, SLC36A1, GSTO2, TDRD7, WIF1, RAB27B, PSMD9, SLC35A1, CAPZB, MALT1, ZNG1B, E2F1, SEPTIN7, PAX2, MIP, FGGY, ADH7, GSTA4, MTHFD2, RHOB, RABAC1, CD151, F2RL2, RPS6KA3, DNAI1, GRHL3, GADD45A, KLKB1, HSF1, SIRT3, RP1, MAD2L1, PROC, ORC3, RPS13, HNRNPAB, CEP76, SPAST, SLC33A1, PABPC1, EIF3D, LGALS4, NPC2, DHDDS, DNAJB6, POLA2, PFN2, PMVK, STIP1, CA4, POLR2J, SNX1, SRM, UBE2N, DPYSL2, TTF2, MAP2K5, TLE5, ARHGDIB, EIF2S1, HNRNPD, MMP1, ARPC1B, PCF11, DLD, ENPP2, SEC61G, OGDH, CCT3, SERPINF2, NSUN2, XRCC6, DSC3, CCNE2, PGAP3, BBS10, RPL34, CDC42EP3, BIRC2, PPP2CA, EGLN1, POLR3C, CRAT, HIPK2, MYO1E, ELP3, DAG1, ATP6V1B1, FLII, ATXN7, PLEKHA1, PFKM, LSM6, SMAP1, PRPS2, MED4, CHRNA1, HCLS1, CCNG2, PAWR, GALNT1, KRT5, PRKRA, PRPSAP1, NCS1, CNOT4, PLOD1, GJB2, ALDH3B1, SAT2, PTBP1, ATPAF2, RFC4, AHCY, SLC5A5, GNG2, MAFF, PHF5A, HPRT1, RPS27A, RPL18, HDAC6, RAB11FIP2, GSTP1, IMP4, PGGT1B, MASTL, BCL2L1, RAE1, TFG, DNAJA3, SNRPD3, PRPH2, EPHX1, PIAS3, DDX39B, BUB1, KCNJ10, DNAL1, CCND1, POLR2H, GGCX, HNMT, ID3, LPAR2, NMNAT1, MED16, HADHA, POLDIP2, BCAP31, DAZAP1, TFIP11, OSR2, LRRC59, GALNT7, RHEB, HDAC8, APBB1, ACTA2, RPIA, XBP1, HNRNPDL, NUP54, CUEDC2, AK3, USE1, SAV1, GMFB, SALL1, RAPSN, IKBKG, FGF7, NTF3, NDUFS6, UBE2E2, RPS14, SNRPG, STK38, RNF11, FUS, DAO, MICU1, GUCY1B1, PSMD1, SUCLG1, CDIPT, PHYH, SLC6A14, SLC7A4, DDX24, KCNJ1, ADH1C, FUT8, ANAPC5, RUVBL1, SRSF11, ASAH1, ASPSCR1, FTMT, CPA6, GAS7, ARPC5, PPP2CB, TUBB4A, HOXC9, VEGFC, MAN1A2, HERPUD1, YEATS4, CLK2, CAV1, MARS2, VPS35, CAVIN1, SUMO1, EXOC8, FOXO3, MRPL3, IPO9, PRPF4, PRKCA, SLC25A13, SLC2A9, SPR, RPL7A, PSMD7, USP22, STAT6, XRCC4, UBE2B, KPNA3, SHOC2, RNF25, TNFRSF11B, CLU, TBL1XR1, FOXF1, SLC22A4, RAB10, SLC2A10, RIT1, FBL, OTX2, MCEE, CHST10, GCHFR, ZDHHC3, ALG8, PICALM, MORF4L1, CHTF18, KRT18, TAF11, CEL, ALDH4A1, HMGB3, LGALS3, PPP2R1A, HIBADH, ERF, POLE3, GALM, NAPA, NPPA, CTTN, HMGB1, H2AX, RPAP3, CD44, EPS8L3, MGAT1, LBR, SNAPIN, IRS4, IMP3, MFAP2, SSR4, ACTA1, ETS1, GMPR2, CCDC28B, MLLT10, SNRPD2, BMP6, PTGES, CDC20, TXN, SERPINF1, EEF1D, CTCF, POU3F4, NR3C1, SLC25A1, PCBP2, PITX2, SRSF2, GTF2H2, NPHP1, UTS2R, JUNB, ERH, PDZRN3, SF3A2, ARSD, UBE2E1, PIGT, RCCD1, PGAM2, NT5C3A, AMFR, NUP62, CPT1A, CD38, THG1L, DHFR, UFD1, FOS, CYP3A4, PIGC, DUSP4, VBP1, DDOST, NME3, MANBA, POLR2K, EIF2B4, VANGL2, GMPPA, ECHS1, CDKAL1, UQCRFS1, HTRA1, MCCC1, OPHN1, CTSD, RAC3, RASSF1, SRPX2, COTL1, TYW3, GCLC, PARD6G, PCYT1A, NUP37, ATP6V1B2, CITED2, SNRPF, PRKAA1, CERK, PARP12, FAM107A, ABHD5, RPLP0, TPM1, SOX11, UPP2, SULT4A1, GSTK1, ISCU, RANGAP1, ANP32B, CISD2, ZIC3, WNT7B, IRF6, FGF3, RPL18A, ADD1, CTNS, SNW1, EIF4A1, PSENEN, GATA4, AMPH, FRS2, PNLIP, WDR5, FMR1, SRSF9, HOXB6, DTNA, RPH3AL, TFE3, RPA1, ZNF451, NOP56, TSG101, NCALD, ORC2, TIMP2, PPFIBP2, PGAM1, MYO1C, WWTR1, CRYGB, RPA3, CDKN2B, NLGN3, BUB3, CIB1, SNAPC1, AHCYL2, HSD17B7, FOXC2, BACE2, CCNT1, ARL6IP5, MED29, MED7, PRTFDC1, PPAT, NPR1, DAZAP2, CTRB1, ADHFE1, ATP5F1A, ILF3, EXOC5, TGFB1I1, CCNA2, SNAP25, EIF4A2, GNG5, ZNF143, MDH2, PEX3, TMED2, CSTF2, ACADM, COG7, SH3GL1, POU3F2, IDH3A, SARS1, MMP3, EEF1B2, AURKA, KRT17, ETF1, UGCG, EBP, KRT19, PIGS, TBPL1, ITM2B, SDHD, SAT1, EIF4A3, SMTN, CA12, BLOC1S5, PIPOX, FAABTP, BUD23, MYC, CREB1, SH3GLB1, SLC16A1, RXRG, SCMH1, DCK, MTHFS, ERLIN2, ANXA3, MED22, PXN, ROM1, GTF2E1, PFKFB4, FES, GNA14, RBM5, GINS3, CDC42EP4, MAPRE2, MRPS16, ADAMTS1, UBE2V2, FABP4, DNAI2, SMARCC1, AOX1, SERINC3, CEP70, GNAQ, PNLIPRP1, B4GAT1, GGA1, ZIC2, HMGCR, GOT1, STK3, ILF2, PROK2, SARAF, COQ6, INA, COPB1, GAS6, UPB1, FARSA, RNF139, TBX3, RAP1B, CDC37, RAD9A, GFI1B, PLOD3, PIAS2, PRKAG2, MMP13, GABARAP, NKIRAS1, RPL13, ZFAND5, GTF2B, JUND, STX4, GNA13, DAD1, RPLP2, SLC22A5, HNRNPC, CASP1, FTSJ1, SLC25A21, CDT1, LEO1, TP53I3, H3-3B, CHRNB2, RFC5, TMEM38B, SRSF10, GPD1, TNFRSF10B, TACC3, SCARB2, PLA2G6, IGFBP1, OAT, EXOSC3, ELOB, NUP155, DCN, ITGB3, GDA, CA2, CHMP4B, AXIN1, PPA1, KIF2A, SERPIND1, NXF1, TJP2, BMP2, TBCB, ADORA2A, RPL4, YY1, SLC30A2, NLK, AADAT, BCAT1, TIMM9, IL5RA, PON2, CHIC2, DNAJB12, AIFM2, ING3, B4GALT6, CDK2, EFHC1, RFK, PRICKLE1, PDP1, SYT1, ARAF, ACKR4, DOK4, FAIM2, CASK, IFT38, ARHGEF7, LSM1, SEPTIN9, NIPSNAP1, SGTA, SYTL2, RNF4, ABCF3, AAR2, SLC40A1, MED15, FLRT3, LFNG, HPGDS, BCL2L2, KANK2, SMARCA5, SIRT2, TP53BP2, ATP6AP1, FTH1, FAU, OPTN, ETHE1, LARS2, ENTPD1, PIK3R3, AASS, CD2BP2, DNM1L, RPS26, SLC5A2, HINT2, TGFBR1, SLC45A2, ZMYND10, CANT1, PPP1R8, CCNA1, SLC3A2, TPST1, CSE1L, ATP6V0A4, MTMR14, PSMC5, GPX7, BCL7A, DDX31, CD2AP, GALNT13, TWF1, NFYA, BAP1, YBX3, LCAT, EPC1, GYG1, TRA2B, MGST3, RAB11A, ANO5, YIPF5, AP3S1, RPL35, SRSF5, SH3GL3, AP1G1, EIF4E, KLC1, GSS, ADSS2, COL9A3, RPE, CASP2, CUL1, HOXA3, ACAT1, GALNS, PAF1, CTNNB1, DCXR, PDLIM4, CASP7, HMBS, ENAH, LLGL1, ETS2, SELENOS, GFPT2, DGCR8, COPS3, AKIRIN2, RPS3, UBE2I, POR, DRAP1, ASF1B, GSTZ1, CCNB2, NDUFS8, LPP, UGP2, U2AF1
